Paper: PMC5048597
Source: Rummagene, which extracts columns of genes from supplementary tables. Genes are given as human symbols even where the study used another organism, and not in the table's order.

Column: v1.xml-Table_1-Gene_name
Genes (12): CYP24A1 CYP27B1 CYP2R1 CYP3A4 IVL MC1R MC2R NR3C1 PDIA3 POMC RPL37 VDR
